Paper: PMC5055716
Source: Rummagene, which extracts columns of genes from supplementary tables. Genes are given as human symbols even where the study used another organism, and not in the table's order.

Column: 12967_2016_Article_1043.nxml--Biomarker
Caption: respectable diagnostic performance values, with SDC1 and SERPINA1 both recording AUC values >0.80. Table **3**  Individual and combined biomarker performance data for bladder cancer detectionIL8MMP9SERPINA1ANGVEGFACA9MMP10APOESERPINE1SDC110-Biomarker combination
Genes (10): ANG, APOE, CA9, CXCL8, MMP10, MMP9, SDC1, SERPINA1, SERPINE1, VEGFA
